Paper: PMC11483607
Source: Rummagene, which extracts columns of genes from supplementary tables. Genes are given as human symbols even where the study used another organism, and not in the table's order.

Column: CDT3-10-263-s001.docx-1-Ca2_transport_protein_associated_to_cancer_1
Genes (32): ATP2B1 ATP2B2 ATP2B4 CACNA1C MCOLN1 MCOLN2 MCOLN3 MCU SLC8A1 STIM1 STIM2 TRPA1 TRPC1 TRPC3 TRPC4 TRPC5 TRPC6 TRPC7 TRPM1 TRPM2 TRPM3 TRPM4 TRPM5 TRPM6 TRPM7 TRPM8 TRPV1 TRPV2 TRPV3 TRPV4 TRPV5 TRPV6
